Paper: PMC5602538
Source: Rummagene, which extracts columns of genes from supplementary tables. Genes are given as human symbols even where the study used another organism, and not in the table's order.

Column: main.nxml--Isoenzyme
Caption: 1.56 μM, as expected for these CYP enzymes. The IC50 data are presented in **Table 2**  CYP Inhibition IC50 Values from Human Hepatocyte IncubationsCYP1A2CYP2B6CYP2C8CYP2C9CYP2C19CYP2D6CYP2E1CYP3A4 (midazolam)CYP3A4 (testosterone)
Genes (7): CYP2D6, CYP2C9, CYP2C8, CYP1A2, CYP2B6, CYP2E1, CYP2C19
